Paper: PMC6092184
Source: Rummagene, which extracts columns of genes from supplementary tables. Genes are given as human symbols even where the study used another organism, and not in the table's order.

Column: v1.xml-Table_2-Unnamed_0; v1.xml-Table_3-Genes
Genes (19): ATM BARD1 BRCA1 BRCA2 BRIP1 CDH1 CDKN2A CHEK2 FANCC MLH1 MRE11 MSH2 MSH6 NBN NF1 PALB2 PMS2 RAD51C TP53
